Paper: PMC13579143
Gene lists read by software from the paper's tables and supplementary files (Rummagene). Names were converted to human gene symbols, whatever the organism studied; row order is not kept.

Column: mmc1.docx-0-Gene_Name
Genes (5): BGLAP GPX4 RUNX2 SLC7A11 GAPDH
